Paper: PMC3377094
Gene lists read by software from the paper's tables and supplementary files (Rummagene). Names were converted to human gene symbols, whatever the organism studied; row order is not kept.

Column: emmm0003-0513.nxml--TRIM
Caption: emerged that target cellular proteins involved in PRR signalling to influence innate immune responses (**Table 3**)  Regulation of innate immune signalling pathways by TRIM proteinsTRIM5TRIM13 (RFP2, LEU5)TRIM20TRIM21TRIM23TRIM25 (EEP)TRIM27TRIM30TRIM32TRIM38 (RoRet)TRIM56
Genes (7): MEFV TRIM21 TRIM23 TRIM27 TRIM32 TRIM5 TRIM56
